Paper: PMC5067250
Source: Rummagene, which extracts columns of genes from supplementary tables. Genes are given as human symbols even where the study used another organism, and not in the table's order.

Column: fasebj201600450R.nxml--Name
Caption: Synthesis kit (Bio-Rad, Hercules, CA, USA). Primers for real-time qRT-PCR analyses are shown in **Table 1**  Sequences of specific primers used for real-time qRT-PCR amplificationForwardGAPDHB2MRPS29COX ICOX IVCSMCIP1TFAMPGC-1αNRF1OPA1MFN1MFN2FIS1DRP1ND1PECAM 1
Genes (12): B2M, CS, FIS1, GAPDH, MFN1, MFN2, MT-ND1, NRF1, OPA1, RCAN1, RPS29, TFAM
